Source: Rummagene, which extracts columns of genes from supplementary tables. Genes are given as human symbols even where the study used another organism, and not in the table's order.

Genes (10): CACNA1B, CACNA1H, DRD1, GABBR1, GABBR2, GABRA1, GABRB3, GABRG2, GRM5, SCN2A
Column: medi-104-e46463.nxml-Table_1-Target

Paper: PMC12708116
